Paper: PMC11194261
Source: Rummagene, which extracts columns of genes from supplementary tables. Genes are given as human symbols even where the study used another organism, and not in the table's order.

Column: 41598_2024_65198_MOESM1_ESM.xlsx-Sheet1-ICGs
Genes (82): TGFB1, CD47, NCR3, CD86, IL10RB, IDO1, NRP1, SLAMF1, CD200, BTNL2, TIGIT, CEACAM1, SIGLEC9, TNFSF12, NCR3LG1, HHLA2, CD48, ICOS, TNFRSF9, TNFRSF25, CD70, KDR, CD22, HMGB1, IL2RB, SIGLEC6, HAVCR2, CD200R1, CD24, LAIR1, CD33, IDO2, CSF1R, PVR, SIGLEC10, TNFSF9, CD160, NECTIN2, VSIR, CTLA4, CD96, CD40LG, SIGLEC5, TNFRSF4, CD276, BTLA, SIGLEC7, MAG, PDCD1LG2, CD2, TNFRSF18, CD274, CD40, LGALS3, VTCN1, ICOSLG, TNFSF14, FGL1, SIGLEC11, TNFSF4, CEACAM5, KIR3DL1, CD244, ADORA2A, HAVCR1, TNFRSF14, CD27, TNFRSF12A, PDCD1, TNFSF18, SIGLEC12, LGALS9, CD80, SIGLEC15, TGFBR1, SIRPA, CD44, TMIGD2, IL10, SIGLEC8, LAG3, CD28
